Gene lists read by software from the paper's tables and supplementary files (Rummagene). Names were converted to human gene symbols, whatever the organism studied; row order is not kept.

Genes (7): COL2A1, ADAMTS5, MMP3, COL1A2, MMP13, COMP, COL10A1
Column: BMRI2017-2091325.nxml--Gene
Caption: calculated using the formula 2−△△Ct. The sequences of the PCR primers are shown in **Table 1**  Primers for the target genes18sMMP-1MMP-3MMP-13ADAMTS-4ADAMTS-5COMPCOL10A1COL1A2COL2A1

Paper: PMC5549504
